Paper: PMC3508696
Gene lists read by software from the paper's tables and supplementary files (Rummagene). Names were converted to human gene symbols, whatever the organism studied; row order is not kept.

Column: v1.xml-Table_2-Unnamed_0
Genes (6): CDC14A, CDC27, CDC37L1, EIF3A, KATNB1, TEX14

Column: v1.xml-Table_3-Gene
Genes (11): CDC14A, CDC25A, CDC25C, CDC27, CDC6, EIF3A, KIF2A, RASSF1, SMC6, SUMO3, TLK2
